Source: Rummagene, which extracts columns of genes from supplementary tables. Genes are given as human symbols even where the study used another organism, and not in the table's order.

Genes (7): IGF1, SLC5A1, MYOD1, SLC2A2, CD36, MYOG, FABP1
Column: animals-12-03365.pdf-1-Unnamed_1

Paper: PMC9739769
